Paper: PMC8452412
Gene lists read by software from the paper's tables and supplementary files (Rummagene). Names were converted to human gene symbols, whatever the organism studied; row order is not kept.

Column: BMRI2021-1157023.nxml--TLR_member
Caption: a bid to develop an effective and long-lasting therapy for CRC [23, 51, 125]. **Table 4**  Summary of therapeutics targeting TLRs in CRCTLR2/4TLR4TLR5TLR7TLR9
Genes (10): TLR1 TLR10 TLR2 TLR3 TLR4 TLR5 TLR6 TLR7 TLR8 TLR9
